Paper: PMC8764446
Source: Rummagene, which extracts columns of genes from supplementary tables. Genes are given as human symbols even where the study used another organism, and not in the table's order.

Column: Table_1.docx-0-Marker
Caption: were thawed and stained with a panel of Abs targeting innate myeloid cells ( **Supplementary Table S1**)  Antibody panel for mass cytometry  Click here for additional data file
Genes (19): CD4 CD14 FCGR1A IL3RA CXCR4 THBD CADM1 CD86 SELL CCR7 PTPRC FCER2 CD8A ENTPD1 CCR5 CXCL10 IL4 IL6 IL5RA
